Gene lists read by software from the paper's tables and supplementary files (Rummagene). Names were converted to human gene symbols, whatever the organism studied; row order is not kept.

Genes (6): CADM1, DPYS, EDNRB, EPB41L3, LMX1A, MAL
Column: main.nxml--GENE; main.nxml--Unnamed_0
Caption: 0.67 (95%CI 0.62–0.71), its methylation was also most highly correlated to methylation of EPB41L3 (**Table 2**)  Spearman correlation coefficient showing the level of correlation of gene methylation in P1 specimensCADM1MALDPYSEDNRBEPB41L3LMX1

Paper: PMC3989115
